Paper: PMC10589265
Source: Rummagene, which extracts columns of genes from supplementary tables. Genes are given as human symbols even where the study used another organism, and not in the table's order.

Column: 41467_2023_42025_MOESM7_ESM.xlsx-supplementary_Figure_3-Unnamed_7
Caption: Source Data
Genes (10): ATP7A, ATP7B, DBT, DLD, DLST, FDX1, GLS, MTF1, NFE2L2, PDHB

Column: 41467_2023_42025_MOESM7_ESM.xlsx-supplementary_Figure_7-Unnamed_7
Caption: Source Data
Genes (9): AARS1, AARS2, ACSS2, EP300, KAT5, KAT6A, KAT8, NMT1, NMT2

Column: 41467_2023_42025_MOESM5_ESM.xlsx-Sheet1-GeneName
Caption: The above data confirmed that copper activated the lactylation of METTL16-K**2**  Supplementary Data 2
Genes (204): ABCF2, ACBD3, ACTC1, ACTG1, ACTN4, ADGRA2, ADGRG4, AFDN, AIFM1, ALDH18A1, ALPL, ARID3A, ARSJ, ASGR2, ATAD3A, ATAD3B, ATP6V1A, BCLAF1, BOP1, BPIFB6, CALD1, CALML5, CAMK1, CANX, CCDC61, CCDC93, CCNK, CDK16, CES1, CLINT1, COIL, CPLANE1, CPSF6, CTPS1, CYP4A22, DBN1, DCC, DDX17, DDX18, DDX21, DDX3X, DDX41, DDX5, DDX54, DDX55, DHX30, DHX33, DHX36, DHX9, DNAH2, DNAJC21, DOCK7, DST, ECD, EEFSEC, EIF2AK2, FAT4, FLNA, FMR1, FXR1, G3BP1, GNL2, GNL3, GNL3L, GOLGB1, GTPBP4, H1-2, HEATR3, HNRNPH1, HNRNPL, HNRNPLL, HNRNPM, HNRNPR, HNRNPU, HNRNPUL1, HP1BP3, HSP90AA1, HSPA1B, HSPA1L, HSPA5, HSPA8, IGF2BP1, IGF2BP2, IGF2BP3, IK, ILF3, IRS4, JUP, KALRN, KARS1, KIF22, KIF2A, KPNA4, KRT1, LARP1, LARP7, LMNB1, LMNB2, LRCH2, LRCH3, LRRC47, LTV1, MATR3, METTL16, MPRIP, MSI2, MTA2, MTDH, MYBBP1A, MYH10, MYH14, MYH9, MYO15B, MYO1C, MYO1D, MYO6, NAF1, NCBP1, NDUFS1, NEB, NONO, NOP2, NOP56, NOP9, NSF, NSUN2, NUCLEOLIN, NUFIP1, PABPC1, PABPC4, PAN3, PARS2, PDIA4, PES1, PFKP, PLS3, PPEF2, PPM1G, PRC1, PRMT5, PSIP1, PTCD3, PTGER4, PWP1, RACGAP1, RARB, RARS1, RBM14, RBM28, RBM39, RESF1, RIOK1, RIOK2, RNF123, RNF213, RPL3, RPN1, RRP1B, RSBN1L, RSL1D1, S100A7, SEPTIN9, SIRT2, SMARCAD1, SPATS2, SPTAN1, SPTB, SPTBN1, SRP68, SRP72, SRPK1, SRRM1, SRSF11, SRSF4, STIP1, STRBP, SYNCRIP, SYNE1, TAFA2, TARS2, TCF25, TCOF1, THRAP3, THUMPD3, TLR2, TMPO, TOP1, TRIM25, TRIOBP, TRMT2A, TSC1, TTN, U2AF2, UBTF, WDR46, XRCC5, XRCC6, ZFR, ZNF326, ZNF48, ZNF512, ZNF668, ZNF768, ZNHIT6
